Paper: PMC5397424
Source: Rummagene, which extracts columns of genes from supplementary tables. Genes are given as human symbols even where the study used another organism, and not in the table's order.

Column: fgene-08-00043.nxml--Gene_symbol
Caption: The **2**  Plausible novel T2D genes prioritized from the complexes with potential T2D dysregulationMAP2K4PDLIM5PPP2R5ESNX13GNASFRS2
Genes (6): FRS2 GNAS MAP2K4 PDLIM5 PPP2R5E SNX13

Column: TablesST1-ST7.xlsx-ST5-The_294_genes_in_one_or_more_of_the_24_complexes_with_potential_T2D_dysregulation
Caption: and protein expression data combined with high-confidence protein interactions (see Section Methods and Figure **1**)  Click here for additional data file
Genes (288): ABCC8 ABCC9 ABI1 ABL2 ADAT2 ADAT3 ADCY7 ADSL ALOX12 ANK2 AQP1 ARSA ATF1 BAD BCAR1 BCL9 BCL9L BMPR2 BYSL CAV1 CBY1 CCND1 CCNI CD74 CDC73 CDH1 CDH10 CDH17 CDH18 CDH2 CDH6 CDH7 CDK5R1 CEACAM1 CENPV CES3 CLCN2 CNKSR1 COIL CREB1 CSNK1D CSNK1E CTNNB1 CTR9 CTSC CTSL DIMT1 DLG4 DPH3 DPP4 DUSP3 DYRK1B E4F1 EFNA1 EFNB3 EIF2AK4 EIF3D ELP1 ELP2 ELP3 ELP4 EPHA1 EPHB3 ESRRA ESRRG FBXW7 FN3K FOXA2 FRS2 FRS3 FSCN2 FXN FYN GAL3ST1 GALNT1 GALNT13 GATA5 GCG GCGR GCK GCKR GET1 GIGYF1 GIPR GIT1 GLP1R GNAS GNB3 GRB10 GRIA2 GRIA3 GTF3C5 GYS1 H2AZ1 H2AZ2 H3-3B HADH HDLBP HHLA1 HIC1 HNF1A HNF4A HPCA HSD17B14 HSPA6 IAPP IGF1R IL18R1 IL1A IL1R1 IL1R2 IL1RAP IL33 IL33R ING1 ING3 INSL6 INSR IRAK1 IRAK2 IRF7 IRS1 IRS2 JAK1 KAT2B KCNH2 KCNJ11 KCNJ15 KCNJ16 KCNJ2 KCNJ8 KIF3A KIF3B KIFAP3 KLF2 KRT74 KTI12 KYAT3 LAMB1 LAMC1 LARP6 LBR LEPR LEPROT LMNB1 LYZ LZIC MAFA MAP2K4 MAP2K7 MAP3K1 MAP3K10 MAP3K5 MAPK14 MAPK8IP1 MAPK8IP2 MAPK8IP3 MAPK9 MC4R MED1 MED24 MEIS2 METTL1 MINPP1 MTA2 MTHFS MTIF2 MYD88 NCK2 NCOA1 NCOA6 NEUROD1 NFATC4 NID1 NLK NMNAT1 NR1H3 NR4A1 NTAQ1 NTRK2 NUFIP1 NUP205 OC90 PAF1 PAFAH1B2 PASK PBX1 PBX3 PCBD1 PCBD2 PCIF1 PCSK1 PCSK2 PDLIM5 PDX1 PFKFB3 PGR PHLDA1 PITX1 PKIA PLA2G1B PLA2G2A PLCG1 PNO1 PPARA PPARGC1A PPARGC1B PPFIA1 PPFIA3 PPFIA4 PPP1R13B PPP1R1A PPP2R5E PTGIR PTPN1 PTPRA PTPRD PTPRF PTPRK PYGO2 RAB35 RAC2 RAC3 RASGRF1 REXO1 RIOK2 RPIA RPL17 RPL29 RPS6KA6 RSAD2 RTF1 RYK SCG5 SEPTIN2 SERBP1 SH2B1 SH3GL3 SH3RF1 SHC1 SHC2 SHC3 SIRPA SLC2A2 SLPI SMC6 SNX13 SNX14 SOCS1 SOCS5 SREBF1 SRSF2 SSR1 STAT1 STAT5B STK16 SUPT3H TAF13 TBCA TCF3 TCF4 TCF7L2 TGS1 THG1L TMED7 TMEM214 TOLLIP TOPAZ1 TRAK2 TRIB1 TRIO TSR1 TYK2 UBE2A UBE2B UNC119B URB1 USP22 WASF1 WDR4 WRAP53 ZFP36L1 ZFP64 ZNF200 ZNF212 ZNF33A ZNF33B ZNHIT6

Column: TablesST1-ST7.xlsx-ST5-Unnamed_1
Caption: and protein expression data combined with high-confidence protein interactions (see Section Methods and Figure **1**)  Click here for additional data file
Genes (293): ABCC8 ABCC9 ABI1 ABL2 ACLY ADAT2 ADAT3 ADCY7 ADSL ALOX12 ANK2 AQP1 ARSA ATF1 BAD BCAR1 BCL9 BCL9L BMPR2 BYSL CAV1 CBY1 CCND1 CCNI CD74 CDC73 CDH1 CDH10 CDH17 CDH18 CDH2 CDH6 CDH7 CDK5R1 CEACAM1 CENPV CES3 CLCN2 CNKSR1 COIL CREB1 CSNK1D CSNK1E CTNNB1 CTR9 CTSC CTSL DDX52 DIMT1 DLG4 DPH3 DPP4 DUSP3 DYRK1B E4F1 EFNA1 EFNB3 EIF2AK4 EIF3D ELP1 ELP2 ELP3 ELP4 EPHA1 EPHB3 ESRRA ESRRG FBXW7 FN3K FOXA2 FRS2 FRS3 FSCN2 FXN FYN GAL3ST1 GALNT1 GALNT13 GATA5 GCG GCGR GCK GCKR GET1 GIGYF1 GIPR GIT1 GLP1R GNAS GNB3 GRB10 GRIA2 GRIA3 GTF3C5 GYS1 H2AZ1 H2AZ2 H3-3B HADH HDLBP HHLA1 HIC1 HNF1A HNF1B HNF4A HPCA HSD17B14 HSPA6 IAPP IGF1R IL18R1 IL1A IL1R1 IL1R2 IL1RAP IL33 IL33R ING1 ING3 INSL6 INSR IRAK1 IRAK2 IRF7 IRS1 IRS2 JAK1 KAT2B KCNH2 KCNJ11 KCNJ15 KCNJ16 KCNJ2 KCNJ8 KIF3A KIF3B KIFAP3 KLF2 KRT74 KTI12 KYAT3 LAMB1 LAMC1 LARP6 LBR LEPR LEPROT LMNB1 LYZ LZIC MAFA MAP2K4 MAP2K7 MAP3K1 MAP3K10 MAP3K5 MAPK14 MAPK8IP1 MAPK8IP2 MAPK8IP3 MAPK9 MC4R MED1 MED24 MEIS2 METTL1 MINPP1 MTA2 MTHFS MTIF2 MYD88 NCK2 NCOA1 NCOA6 NEUROD1 NFATC4 NID1 NLK NMNAT1 NR1H3 NR4A1 NTAQ1 NTRK2 NUFIP1 NUP205 OC90 PAF1 PAFAH1B2 PASK PBX1 PBX3 PCBD1 PCBD2 PCIF1 PCSK1 PCSK2 PDLIM5 PDX1 PFKFB3 PGR PHLDA1 PITX1 PKIA PLA2G1B PLA2G2A PLCG1 PNO1 PPARA PPARGC1A PPARGC1B PPFIA1 PPFIA3 PPFIA4 PPP1R13B PPP1R1A PPP2R5E PTGIR PTPN1 PTPRA PTPRD PTPRF PTPRK PYGO2 RAB35 RAC2 RAC3 RAD17 RASGRF1 REXO1 RIOK2 RPIA RPL17 RPL29 RPS6KA6 RSAD2 RTF1 RYK SCG5 SERBP1 SH2B1 SH2B2 SH3GL3 SH3RF1 SHC1 SHC2 SHC3 SIRPA SLC2A2 SLPI SMC6 SNX13 SNX14 SOCS1 SOCS5 SOCS7 SREBF1 SRSF2 SSR1 STAT1 STAT5B STK16 SUPT3H TAF13 TBCA TCF3 TCF4 TCF7L2 TGS1 THG1L TMED7 TMEM214 TOLLIP TOPAZ1 TRAK2 TRIB1 TRIO TSR1 TYK2 UBE2A UBE2B UNC119B URB1 USP22 WASF1 WDR4 WRAP53 ZFP36L1 ZFP64 ZNF200 ZNF212 ZNF33A ZNF33B ZNHIT6
